Paper: PMC13702271
Gene lists read by software from the paper's tables and supplementary files (Rummagene). Names were converted to human gene symbols, whatever the organism studied; row order is not kept.

Column: v1.xml-Table_2-Gene
Genes (13): ALOX5 RELB RELA ALOX15 HMBS NFKB2 IL6 FPR2 LTB4R IL1B NFKB1 PTGES2 GPR32
